Paper: PMC12883422
Gene lists read by software from the paper's tables and supplementary files (Rummagene). Names were converted to human gene symbols, whatever the organism studied; row order is not kept.

Column: Table1.xlsx-Supplementary_Table_1-CYP4B1_co-expressed_genes
Genes (43): ABCA8 ADAMTS8 ADH1B ANLN BIRC5 BTNL9 BUB1 BUB1B CACNA2D2 CCNA2 CCNB2 CD300LG CDCA3 CDCA5 CENPA CEP55 CKAP2L CYP4B1 DEPDC1 DUOX1 DUOXA1 F11 HJURP INMT KIF23 KIF2C KIF4A KPNA2 MCM10 NCAPG NCAPH NUF2 PEBP4 PLA2G1B RAD51 SCN4B SELENBP1 SFTPD SKA3 SUSD2 TPX2 TTK VEGFD

Column: Table1.xlsx-Supplementary_Table_2-The_38_DEGs_associated_with_patient_prognosis
Genes (38): ABCA3 ADAMTS8 ADH1B AGER ANLN AQP4 ATP13A4 BIRC5 C4BPA CACNA2D2 CDC20 CDKN3 CEP55 CRTAC1 CYP4B1 DEPDC1 FOXM1 GGT6 HLF IGF2BP3 INMT IRX2 KIF2C KIF4A MELK NAPSA NEK2 PEBP4 SCGB3A1 SELENBP1 SFTPB SFTPC SFTPD SUSD2 TPX2 TTK UBE2C VSIG2
